Paper: PMC13708408
Source: Rummagene, which extracts columns of genes from supplementary tables. Genes are given as human symbols even where the study used another organism, and not in the table's order.

Column: v1.xml-Table_2-Control; v1.xml-Table_3-Control_Samples; v1.xml-Table_4-Control_Samples; v1.xml-Table_5-Control_Samples
Genes (6): C2, C3, C4A, C5, C6, C7
